Paper: PMC12384525
Gene lists read by software from the paper's tables and supplementary files (Rummagene). Names were converted to human gene symbols, whatever the organism studied; row order is not kept.

Column: biomolecules-15-01125.nxml-Table_1-S100_ProteinMember
Genes (17): S100A1, S100A10, S100A11, S100A12, S100A13, S100A14, S100A16, S100A2, S100A3, S100A4, S100A5, S100A6, S100A7, S100B, S100G, S100P, S100Z
